Paper: PMC12818244 (part 3 of 5)
Gene lists read by software from the paper's tables and supplementary files (Rummagene). Names were converted to human gene symbols, whatever the organism studied; row order is not kept.

Column: mmc4.xlsx-Cluster_HYPO_La-P2G_associated_gene
Genes (2318): ZNF423 SLC29A1 VOPP1 MKRN1 MANEAL PRKG1 DOT1L UNC13D ADGRL2 GPX6 CHD6 ZMYM2 PTCH2 SLC8A3 HCN1 ADGRG2 SEZ6 CAMK2N1 ATP12A SLC35F1 DAPK1 NTNG1 GPC1 NR1H3 TMEM132D PTGS2 CADM3 CPE TMEM38A BRINP2 RIMKLA GATA6 TULP1 GPRC5A SLC27A6 C2CD2 CRLF1 SCARB2 TEAD2 ABTB2 FAM221A ZNF511 LHFPL4 RELN KRT8 ATP11A CHCHD10 RBBP8NL EGLN1 SPSB1 NPEPPS PRKAR2B FHIP2A TNFSF13B ZYX KAZALD1 PCDH10 ZNF268 PSMB9 FGF21 DACT3 KREMEN1 LHX5 WBP2 SLC8B1 EPS8L2 NEK5 LEPR CCNY IRS4 ARL4C KRT19 PPFIBP1 KIFC3 KCNH8 RPS7 SOAT1 TEAD4 CEP170 PLAC1 GLCCI1 ZFP1 FER1L5 TMEM150B ECH1 ADD3 HSD17B13 HEXB G3BP1 LRATD2 XXYLT1 ENTREP1 PIK3R1 MOGAT1 SF3A3 KREMEN2 FAM151A TMEM132B ZDHHC13 IL17D DPPA5 SHROOM2 CLDN1 DGKD KIF1A MIDEAS PGD CRADD BIRC3 AFF3 PDZD4 PTN LSM6 NFX1 RAB27B KCNC3 PYCARD EXOSC7 RDH16 BAG2 LRP2 CLN5 KHDRBS2 RPL27 CLDN7 SOX11 IFNGR1 NSMAF TMEM79 THSD7A FOXS1 DSG2 TK1 CACNA1H PARK7 TGFA SHISA9 AFDN CLGN SOD2 NOD2 ADAMTS13 CALD1 SYNGAP1 XRCC3 RPS27A CCDC181 AICDA QSOX1 RUNX1 EFHD1 EFR3B ESRRG NKX1-1 MAP1B PTBP2 SYNGR1 PHB1 DKK1 SLC29A2 NSUN4 RPS6KA5 PPL SLC25A24 ARHGEF12 SIRT1 CCNT2 LRP10 UBE2H BAIAP2L1 BRAF GPR157 MALT1 HTR4 BTBD3 RGS8 PHF21A FNBP1L PAX2 UBE3B SVIL HFM1 TRIM36 MRPL13 NID1 USPL1 PKP3 RNF220 PTK2B AP3D1 PXK HSD17B1 CYP17A1 GALNT2 RNF43 TMOD3 SNX24 CEMIP2 RND3 CLN8 PTPRJ ENGASE CDH2 MED21 GREM1 RALGDS GNMT ASIC2 EEFSEC PRMT1 GABRR2 TMEM95 NFYA AMOTL1 POLR1A CNOT6L RECK ARHGAP21 SMAD3 TNN ALPK2 BICDL1 TMEM94 NES SDF2L1 KLF17 MPHOSPH8 CACNA2D1 PIK3C2B DENND2A DCUN1D3 LAMA1 SLC13A5 ABCD3 ATF5 JUP GRIK5 ADD2 VPS54 STARD3 AJAP1 SHTN1 ATP6V1B1 ZBTB7B JDP2 STEAP3 ATP6V0D1 CDH9 C5AR2 DND1 FKBP2 GALNT9 MLLT10 RALGPS1 DCPH1 ARHGEF25 HADH CTC1 CDH1 RAB25 AKAP12 PEDS1 SCNN1G FOXN3 SNX8 LATS2 ADAMTS1 P3H1 OSMR POU2F2 PGBD5 DEGS1 GLRB F8 ST3GAL2 ENTPD6 ITPKA ATOSA PYCR2 MTHFD1L SPOCK2 MIOX PPP1R3D SLC37A1 NEU1 GABBR1 FKBP1B LHFPL2 CAMK1D KLF5 DOCK9 RAB29 IRF2BPL PDGFA SACK1F CDC42BPB SFT2D1 ELOVL1 SRRM4 NUPR1 CTSD VWA3B STXBP6 KCNK5 TFEB SCG5 FAM135B PLCD3 MSMO1 OTUD3 SERHL2 TMEM268 KCNS3 CDS1 GALC UGCG C10orf90 CEACAM20 REELD1 PRELP SLC34A2 SCNN1A CASS4 CSAD MMD XPNPEP2 RAP1GAP2 GCNT2 BCAR3 CACNA1A SLC37A2 BBX PPP1R21 MROH7 ZSCAN26 BICD2 SYNE4 MYO9A ADAM33 SEMA3G PDZRN3 TLE3 PHGDH PRDM2 GALNT10 FHIP1A MAGI2 IL27RA RDH11 RAB44 WWTR1 ADAMTSL1 PLCD4 PCYT1A FBXL17 CNNM4 CPLANE1 TRAPPC9 CLN3 UGP2 VASP SAXO5 ATP6V1G1 NSD1 CTSH G2E3 SNX18 HAPLN1 PKIB ANO6 ITGAM FLVCR2 ATP13A3 REC8 PCMTD2 ITPR3 ATP23 ZMIZ1 IMPDH2 DNAJC22 BSPRY TSPAN1 SLC39A8 ADD1 ANKRD33B KLC4 BLOC1S1 PHF21B CPSF6 HAUS6 ACSS2 NIPAL4 ADA2 OSBPL11 KBTBD6 FTCD ARHGAP31 ID2 PPP1R14C SELENBP1 GRP BCL7B RNF44 SMAD6 DNAJC17 GAS2 MYT1 DAGLA STAT4 RHPN2 SEPTIN9 COL14A1 SPTBN4 BATF2 REEP1 STEAP1 AMT NGEF CEPT1 GDA SOS2 KDM1A KANSL3 FOXRED1 DISP1 MYH9 CFAP44 ARHGAP27 AS3MT SNURF SLAIN1 ERH PHLDA1 TRAF4 DPP4 PTPRS CD47 TAOK1 DLX3 SPIRE2 RNASE10 SEL1L3 FLRT1 FLYWCH2 SYT14 EML1 SOAT2 ASGR1 RAD23B SERPINF2 MMP28 MTDH CYP7B1 TRIM29 PPP1CC HABP2 FAM111B SPATA7 PIK3R6 PHKG1 TM4SF1 ADAM19 CD34 RALB NAV1 NEBL NDFIP2 MAP3K13 UPK3A TMEM11 WWC3 BCOR DKK3 DNAH3 KBTBD11 PRXL2C DTX4 OPALIN FAM178B SHQ1 P2RX4 DNAJC28 SLC2A8 POC1B TNS3 ENTHD1 MYO9B TBC1D8 ELOVL5 DHRS11 FAM169A LMNA POLA1 PREX1 CYBRD1 PRRT3 PECAM1 PPFIA3 PRKCH ITGA4 INPP5A EPB41L4A SLC7A7 ACOX1 SLC49A3 RABEP1 TOMM40 MAL2 EGFLAM FRAS1 PNP PHLPP1 NCOA1 FURIN WWC1 TJP3 PLA2G15 SLC22A17 ACOT7 RSPO2 RAB1A LTBP2 RNF14 RASGRF1 TTLL11 FGFR3 RBBP5 FSTL5 KCNJ3 CECR2 ARHGEF15 UNC80 HABP4 PRSS8 PPIP5K1 CIB2 DEF6 SLC52A3 LARP7 KLC1 OLFML2A SYCP2 ZGRF1 OR10V1 ATF6 TNIK RAP2A PCDH20 IRS2 PLCB3 PPT2 PDK3 PEX3 CELF5 ATP6V1C1 INPP5D SAMD13 SRC POF1B DENND5B GCA ARRDC4 SLC35D1 C9 RIPOR2 ORMDL2 SNX7 RPLP0 ME1 EIF4G2 CYLD SCPEP1 FGF23 ACP5 VPS13C MARCHF7 HS1BP3 SYTL3 ASCL2 ABCB9 ADAMTS14 ABHD17A DLC1 SEC14L1 PLEKHA7 F10 RNF135 ALDH3B2 CNNM2 LRP4 ADGRL1 WWC2 MAB21L2 ARFIP2 NPW N4BP3 DAB2 SLC17A5 SERPING1 CRPPA PHF3 DUSP15 DAB2IP MATN3 CPT1C PIK3R5 SLC20A1 NUP210 AAK1 OTOP2 LAMB3 LRRC43 DOK2 CFAP69 VAMP8 LMAN2 CYB5R3 MTHFD2L KIRREL2 AP2B1 LRRC59 PAN2 TMEM45A SHC3 GNAL ECI2 PES1 SLC6A17 SFN KLB RUFY3 IQGAP1 MAPKAPK2 SLC39A2 ZFHX2 TMX4 SLC44A1 KMT5C VDAC2 SCARB1 RAB6A ASGR2 UAP1L1 RASL10B L1CAM RARS2 TMEM238 TASOR2 BAALC SULF2 C6orf52 USP10 DGKG SUCLA2 PIGC COTL1 NMNAT3 MB21D2 MEIS3 PPARGC1A PDIA4 GABRB2 ICMT NAALAD2 SLC45A4 CDX4 MYSM1 EZH2 HLA-DOB TRIM9 CEP170B PRELID1 TYRO3 CTSO PRKCA PITPNM3 NAB2 SLC27A4 KCNQ1 RBPMS PMP22 CREB3L2 TBC1D9 CRK NOVA1 CDH11 TNIP3 GSTA4 B3GNT3 EFS CYP2S1 PALD1 SLC9A8 DNAJC25 ARL6 SRP9 GNA11 GPRC5C NPR1 POR DLG4 TTC7B AMPH GNA14 FARP1 DSP MAP4 BEND3 SYNPO2L BTBD2 CNN3 TSNAX DEPTOR MYOF LPL THBS3 SPATS2 MED31 SLC35F6 IDO2 NIP7 PCDH8 MBIP MAPK9 CDC42SE2 CDH22 DMXL2 CEP131 NEK6 DOCK5 ABCA1 ELAVL3 COX8A PRTFDC1 PIAS1 STRN ARL8B MTHFD2 SLC23A2 ST14 CAPG ZNF148 EEF2K SLC2A6 ZBTB16 MACROH2A1 NARF SLF1 SLC11A2 COL28A1 CST6 COLEC11 FLNC APOA1 INAVA NAAA METAP1D TMEM196 MRC2 GRIA2 CERS4 CARMIL2 CELSR2 TMEM178B WNT3A NDRG3 ARHGAP18 PLCXD3 RDX TMEM59 GCNT1 SECISBP2L UQCR11 SLC47A1 PRSS16 PTGDR SLC10A1 SOD1 MGMT NFAM1 WFDC1 DNMBP TXNDC16 SPATS2L PRKAR2A TMEM63C BCAN RASA1 PYGB LRMDA CREG2 BNC2 DPP6 ARF3 ANKH MSN SATB2 CASTOR2 LASP1 ZDBF2 ODC1 E2F5 MINDY2 CDC14A RTN4RL1 AMPD3 DGKB NPL BTRC OSGIN1 VARS1 CUX2 TNKS2 FBN3 MARK1 ETS1 RBM15 HDGFL3 ARTN CBX6 USP4 ZDHHC1 PLCB4 BCAP31 NEK7 SP6 CABIN1 USP49 PHAX ZBTB43 CDKL1 PLEKHF2 MKX TNNI1 CDH3 LAMB1 DENND2D TMEM86A ZAR1 RIC8B P2RY1 SPRY4 UNC93A NR6A1 KIAA0930 COL22A1 NDUFB9 SMC3 BEST2 ATP10D STXBP5L SMCHD1 BIRC2 PDE4C MRAP2 ZNF239 STARD10 NPC2 GCNT4 TBC1D22B ADAMTSL5 GALNT7 ANTXR1 SH3PXD2B CSNK1G3 RDH10 TRPM6 UPP1 APRT GRN EMILIN2 SLCO5A1 ATP8B1 MRPL18 UBXN2B PDPN TCAIM PSMA4 GPR137C ANO5 CSTB LGMN BAHCC1 CTIF TSPAN33 ASPG IQGAP2 SORBS1 GRAP2 ALS2 RANBP2 ENPP4 A4GALT OSBPL5 NFATC4 ADK ZGPAT NEXN TEAD3 TTI1 IFT88 GAS7 PGM5 MDK FBP2 PRDX5 MME SETD5 NLN STOX2 SLC16A3 DYRK3 ATP5MC2 B3GNT5 SLC16A9 KLHDC8A EOGT KIF24 HEBP1 DSCAM ARSB FZD10 GPR107 CHIC1 PIWIL3 SALL2 YBX2 CD44 ACVR1B AUTS2 STC2 CAT PRKDC EPS15 BMP7 PTTG1IP CRACDL ZNF644 EIF2B5 APOE ZFP30 DOCK8 SLC36A1 RASGRF2 CNKSR3 RAPGEF4 TAC3 ODF1 FMNL2 DENND4C BTBD16 ZNF354B APOBEC4 EREG SAMD8 RUSC1 BFSP1 LAMP1 TSEN2 ANXA11 SACK1C B4GALT1 RALGAPA1 ONECUT2 CYB5A NSG1 CELA1 PEX5 PALM EPHB4 MRPL12 COL26A1 ANXA6 IGSF3 SLC12A7 SANBR BMPR1A PDCD4 GRM4 ATP5IF1 C19orf12 PABIR2 PREP EPHA10 F2RL2 IL25 SLC25A22 ABHD4 PDE1C FBLN2 ANGPTL2 EIF5B FAM53C IKZF3 SPAG1 RESF1 CCNG1 ZDHHC3 UQCRC1 ELN FBXW8 ZNF326 PLCH1 CCDC141 CALU PKN2 PCDH1 GRK5 ACACA XKR6 OGDH MTTP SIAE SLC2A5 SLC35E4 MPDZ GSE1 GNA15 FGFR2 RASGEF1C RIN3 JCHAIN SPMIP10 RHOT2 LPCAT3 LRPAP1 GLDN MAPT DLX4 CCDC15 SCOC ARAP3 POP1 RASSF7 TMEM63B KCNC2 TMEM74B TSLIG3A F11R CS AKT1S1 MGAT4D CYCS KIRREL1 N4BP1 TRAPPC2L PPEF2 FRMD4A NETO1 PRKACB PPP2R3A KIFC1 KIFC2 SLC12A4 ENTREP3 ITGB7 LDLR PRDM5 LETM2 COX19 FYB1 SYNE3 DDIT3 PLEKHA5 CRYBG3 NT5DC1 RAB11FIP4 NCK2 NDUFB1 VSIG8 SEMA4B TIRAP ZBTB34 PKHD1 SGPP1 GRHL2 DNMT3B ABHD17B SETD4 AP2A1 GATA2 REEP5 SNRPD2 PPP2R5E ZNF205 PYGM CDC73 RPL35A HSBP1 SHANK1 RAP1B SEMA4C TEKT3 PKIA GARIN3 CPAMD8 L2HGDH ZNF512 BCL2L1 KLK6 KDM7A ABTB3 DHTKD1 ZDHHC6 PHYHIPL SIRAL2 TNFSF9 NID2 BORCS7 BCLAF1 GMPR SLC2A13 ALDOC SLC26A3 AGFG1 TBC1D13 MGLL ARFGEF3 BCAP29 IGSF8 P2RX1 ACSL6 NAALADL2 CSTF3 URB1 MCAM RASSF6 SUDS3 PRDX2 FUBP1 PLEKHH1 NOPCHAP1 ABHD12 RFX2 TRAF3 NETO2 CBLC CRLF3 ABHD12B LRIG1 TMCC1 NDUFB8 PPM1L PRICKLE4 ABHD6 CCN3 TMEM63A STON2 RUNDC3B MTR WDR19 ATXN7L1 CYSTM1 DRD4 MST1R ALDH18A1 TTLL13 RNASE12 GGA2 MACROD1 KLF9 KDM3A FEZ1 DACH1 CDYL2 EPOP ADCY2 BTBD17 MYLK SMO ZZEF1 S100A10 NIN SLC35F3 SCFD1 RASGRP1 TBC1D30 NDUFAB1 RAB11FIP5 CARD10 QSER1 GMDS CLSTN3 PHACTR2 DCBLD2 CCSER1 KCNN1 ZNF219 EXOC6B AP3B1 CAMK2G PLXDC1 SERINC1 BRSK1 ELOVL2 ASS1 CYP11A1 ATP5PF SCYGR6 PGBD1 PKIG SDCCAG8 PAQR7 CLDN8 TMCC3 SPTSSA NALF1 PPM1B AASS KIF21A AFAP1L2 DNAJB6 CHD8 CLEC16A ARHGEF37 HSD11B2 BAHD1 TRPC1 CACNA1I SERTAD4 OCLN RASSF2 KDM4A CASQ2 WDFY2 NTRK2 FBLN1 YOD1 BARHL1 STK38 HOOK2 TIMP1 PRKAG2 GPR4 ARHGAP24 SLCO4C1 LRRC71 KRT32 LZTS1 UBASH3B SH3RF2 FAM219A VIPR2 PHC1 RPS6KA1 RPL26 FGFR1 ZBTB32 PIM2 ARCN1 ZNF667 DNAJA2 SGPP2 LAPTM4A ARF6 RHOQ PDGFRA SIX4 MFSD11 SLC2A1 MAST4 RIMKLB XPO4 ITGB5 SPNS1 MTX1 SSR4 IQCK IFFO2 ARHGEF16 EPAS1 MIPEP IHH INO80D TSPAN14 KAT6B AQP5 GATA4 NELL2 TIAM1 TTPAL TIE1 SYNE2 PLP2 SAMD12 CPPED1 RCSD1 FAM187A GLIPR1 STEAP2 TEC TCP11L1 DHX36 MFAP5 FMN1 PRR5 NOSTRIN FGF19 NR3C1 ANKRD27 FRRS1 KIF2A SPSB4 TAP2 SNX2 RPL23 KSR1 WHRN COL4A1 PDE9A GLI1 KLK5 FDXR MAP7 NMT1 PABPC1 SLC4A2 PCBP3 SSC4D COL11A1 TMEM237 SMOC2 SWAP70 IGF1 PBX3 GAB2 ELF3 AARSD1 EHD1 XPOT PCSK2 GLMP TIMP3 CLPSL2 TIMMDC1 STAM2 SH3BP1 GYG1 ARHGEF18 NDUFA6 ZMYM5 SLC35E3 JPT1 TBX3 GRINA ILDR1 SH3TC1 XTBD1 RASSF5 SMG6 POU3F3 ERAS RNF41 CATSPER1 GARNL3 MYL3 PIGA CCDC117 MRPL30 ZNF536 SFXN1 TCEA2 MAST1 MEP1B FRMD6 UQCR10 SPTBN1 RALGAPA2 FAM110C HMCN2 SLC6A9 COQ4 SESN3 ACTR2 ESRRB GJC1 B3GLCT PTBP3 RAB11FIP3 SLC36A3 BMPER PTGES3L ITPR2 ZBTB7A ISCU KIAA1217 RAB38 BCL11B MEIS1 PITPNC1 RRAD ITGB3 CRYBG1 OLFM2 SLC36A2 TBC1D1 PCSK1N EDAR FLRT3 CCDC6 LOX LRRC4B LRRK2 RPL22 H1-10 RHOV ZNF791 TGM1 EIF2AK4 RPS11 MTRES1 NXPH1 RAPGEF2 PDE3B WDR82 ASXL3 HSD17B6 ABCC5 MYL4 TMA7 SYTL2 SEMA4A EIF4A2 GSX2 FUCA1 RASSF8 VSTM2A SEMA3F ATG5 HNF1B GRB10 HSDL2 BMP1 VGLL3 SH3RF1 ZNF518B ANGEL1 PITPNM1 ALDH1L2 CERS6 GRM8 BAZ2B RHOT1 MALL CENPE ODAD2 DOP1B GLIS2 C3orf70 TDRD1 ARHGAP10 MSX2 ZSCAN10 RGL1 RETREG1 GJB3 G6PD SCNN1B NLRP12 RNF114 ATP6V1B2 EXTL1 PHLDB2 STK3 WDR27 NR1H4 AP2S1 ROR1 FAM81A HDAC5 TTC21B CTSL GGA1 RBMS1 ZNF593OS MAPRE2 COL4A2 GPRC5B TERF1 PPP1R16B SOX17 HS3ST1 PAPPA NAV2 PRPSAP1 FOLR1 ACSF2 P2RY2 PALLD CNDP1 PXN SLC46A3 ITGB8 PLA2G10 MARCKS NME7 NHS RHBG GALNTL5 SERPINH1 NUP107 SEL1L SLC35G1 URB2 TRANK1 SULT2A1 ST6GALNAC3 ST3GAL6 SNRPN CSF1 SAV1 LRCH4 CDA AKR1E2 MAP2K3 VIT HEATR9 CNN2 FOXRED2 CNR2 TBC1D10A CDX2 MAP4K1 FUOM HHAT POU2AF3 LYN TCN2 CFL1 TMEM170B GRAMD1C ZBTB7C CACHD1 CACNB2 ENO2 CLN6 ERBB2 MYLK3 NIPAL1 R3HDM2 NAP1L2 CELF4 DSTYK PDSS1 LRAT RNASEK TSGA10 PLIN4 MYO1B RFWD3 METTL8 LAMP2 PATJ ADGRA3 FDX1 CYC1 SHISA2 HPCAL1 TUBA4A MEGF9 SLC2A7 SPARC NDUFS6 VPS37B SLC38A7 KLHL14 USP9X DSTN SNX33 PDC FCHO2 XK FYN EXT1 HNF4A PABPC4 CAPN2 PTH1R ATP2C2 ENSA CLSTN2 HDIP1 NCOA7 BLNK GRB7 SLC66A3 TRHDE FGD4 MTUS2 GUCY1B1 MEIKIN B3GNT8 MSRB3 RIIAD1 DCLK2 GFRA2 TMEM163 CSNK1G2 TNNT2 SMG7 PIP4K2A VWA3A MOSPD1 GSN GPR50 GLDC UBXN6 HSPA12A PHKA2 OAS2 ABCD1 HDAC7 IRX4 ELAVL2 RFX3 PHF6 FAU CPN1 NUP210L DPEP2 CSRP2 RAB8B MX1 ELMO1 SRR RNF217 EFNA5 SLC38A3 STAR TNFAIP1 C11orf65 AHR PITX2 TLL2 GRAMD2B MAPK8IP2 TUBB3 CAMKV KCNMB4 MAP3K5 CDC42EP4 TMCC2 CHFR NDEL1 AKAP5 DYTN TPD52L1 NMD3 PARVA ORC3 MRPS9 DHRS1 B4GALT3 SLC9A3 LPCAT1 GUCY1A1 HSPG2 GPAT4 AMOT VEGFB MGST1 DTNBP1 NT5C2 TNFRSF12A NOG SP8 SEPTIN11 NUDT5 LIMK2 LGALSL ZNF654 DENND5A CBR3 LIFR USH1C ADCY10 LUC7L3 PLVAP ANKRD6 HELZ HEG1 PDP2 WNK2 ARB2A LDB2 SLCO3A1 KCNB1 STX1B HUS1 ACAP2 C14orf39 NUDT15 RAB3IL1 TPH2 CCDC191 PDCD11 CCDC57 TAP1 FNDC3B CALM2 BMP2 ITPK1 TDRD9 CHST9 SLC5A5 HBP1 ERBIN GDE1 GRHL1 PLEKHD1 CPEB4 FZD2 CARD19 POLDIP3 CTTNBP2 CD70 TRIM63 TFAP2C CD81 SSBP4 TENM3 NSD2 AHCYL1 PSAP ELAC2 PKP2 NFE2L2 CTDSP1 TTC7A ALDH7A1 FREM2 TTC24 PLIN2 STC1 RIMBP2 NANOG TENM1 NDUFB10 CACNG7 MYZAP ARL5A C1orf115 APLP2 TTLL9 IGF1R COL5A3 DKKL1 PITX1 CXCL12 EPS8L1 XPO7 SLC1A3 RPS16 IVNS1ABP AVL9 DLG1 TMC7 GOT2 TLN2 TINAGL1 TANC2 C7orf57 RPN2 SUPT4H1 DRD2 LDLRAD3 PDK1 NDRG2 DMAC2L ARID5B IGF2R MPV17L PDLIM1 TMPRSS2 GPD2 MPPED2 SGK1 PRKCB GABRE IL6 ARMC9 TEX52 AZIN1 LMO1 ANXA2 DGKZ HS3ST4 GNS GBA1 SFXN5 TASP1 DOCK4 DDIT4L SLC24A2 SLC7A4 ZIC3 CAMK2D C1QL1 SLC35E1 CLTC BCAR1 NBEA PXDN IMPG1 FST UTRN EXPH5 ELAPOR1 TRPC4AP GLIPR1L1 CDIPT MYO6 SGK3 FBXL7 NCAM1 PARP12 ISYNA1 SCN1A PAK6 RPL15 RNF181 ENO1 ART3 SYT1 PMM2 ELAPOR2 DMAP1 ASAP1 ZSWIM4 CRTC3 ST8SIA5 SAMHD1 CLCN7 ARPC5 SAMD4A RHOU ZNF112 ELOVL6 PTK7 ABCC2 PHTF2 C9orf85 TNIP2 LHPP ITGA2 B4GALT5 LRRC72 CPEB2 ARL3 AP2M1 COX7A2L SLC6A20 CASTOR1 NUP85 SMCR8 EFCAB5 ZNF454 MAPKAPK5 ST3GAL4 TLE5 NKAIN1 KLF6 EBI3 ADGRA2 CCDC68 DPEP1 HOMER2 TBXT PAPOLG VRTN SLC44A2 CCR8 SND1 SLC35C1 ENPP5 FCRL6 MAB21L3 LYRM9 ZDHHC18 NUSAP1 SVIP SLCO2B1 SMAD9 TPT1 ADAM10 PBX4 SDC1 ZNF35 MTMR7 SUSD2 EFHD2 CPNE8 TMEM45B TIMD4 CRABP2 DLGAP3 CERKL SCRN2 RTN4RL2 MFSD12 GLI2 GDF3 EMP1 PAQR8 JPH1 RNF125 MSI1 SLC28A3 SLC10A4 ADAP1 RRAGA RAI2 WNT11 SLC30A4 GATA3 WNT5A MNAT1 THAP7 MMP25 EI24 SLC7A1 METTL3 PRR19 PTPRF EFNB2 ZDHHC15 KLHL26 FGF11 CAMKK2 KIF5A MCOLN1 ZNF184 ACTN1 TENM4 GLIPR2 SLK LRRC56 RALGPS2 RPS19 CACNG8 BAIAP2 NRGN CDC42 RPL35 TTLL7 SPNS2 ZNRF3 PRSS35 TSKU CLIC6 GRIK4 RENBP MLEC CTSZ CAMSAP1 PPP1R14A KIAA0825 COLGALT1 C12orf56 BICRA ZFPM1 AGK CCDC158 SLC31A2 COA3 PFKL ANO9 C1QBP NWD2 SLC25A13 TMED3 LAMC1 NKX1-2 HAND1 TMEM130 LIN28A NXPH2 USO1 SEMA4D SLC1A5 SLC7A2 SLC4A5 PDXK TUFT1 TFEC NRXN1 COL23A1 NELFB RFC1 PTPRN ASAP2 FUT1 FN1 AGPAT3 RGMA GIPC2 HNF4G TOB2 TPPP2 GRK7 DSG3 ANKS4B ATP13A2 LRRC1 BRD2 RPRD1A RRAGD FRS2 SIPA1L2 B4GALT6 HIPK1 TBX2 GPT2 MED6 PSD3 PMEPA1 CCDC125 H2AC25 ENAH GJB1 GDPD5 CELA2A SNX3 TMEM109 METRNL ARHGDIA ARHGAP26 PTGES RBPMS2 PCYT1B SLC43A1 SLC16A5 KRT18 ABCG2 FOXA2 PCDHAC2 MYCN SLC30A2 PKP1 FAF2 NRG2 MEAK7 LIPH B4GALT4 HECA VPS18 NICOL1 OSCP1 ITGB4 NIM1K MIEF2 NMNAT2 SYNPR TXNDC11 PHACTR1 FBN1 ADM CLIP1 ELMO2 WDR72 PEAK1 SH3GLB2 ATP6V1G3 ZNF248 SFRP2 NDUFC2 SCG3 SH3GL1 DENND2B KCNAB2 RCC1 ARRB1 GM2A RFFL HSD17B12 RPL28 PIP4K2C JADE1 SLC7A8 USP54 EFCAB13 TNFRSF19 SIGIRR PRR13 SCN3B EPB41L4B ZNF354C NEDD8 ARMH1 GTF2B SORT1 PCOLCE2 SPINK8 STAT5B ASPNAT U2SURP PHLDA3 POGLUT3 SLC3A1 NEFL LURAP1 WAPL SPOP BCL11A RAB13 NDNF SPR RARG IGSF11 MTMR8 GOLIM4 KCNK1 JAKMIP2 SEPTIN7 SLC43A2 KIAA1549L BTBD9 MTAP BCAT2 RCN1 MGAT5 VEGFA TXLNG FLYWCH1 GNPDA1 LGALS4 PYGL ADAMTS9 SEC31A LHX8 ADCY3 FAM110B RHOA ZMAT5 TRIML2 CYP4B1 CNTFR ESRP1 SPINT2 RAB7A PRKCI LAMA5 SPECC1 MYO5A CHD5 RNF34 RFC4 ACSS3 GALNT11 IHO1 DLX5 RBM46 CYB561 PFKFB2 THOC2 TMSB4X DAG1 ZDHHC14 HSPB3 SH3BGRL3 MCM5 MRPL34 STON1 ITPRID2 DUSP11 CDKN1A ZPR1 LIN37 PGM2 SLC24A4 CHL1 PRELID2 SSH2 ARL6IP5 ABCB10 NUCKS1 GRAMD1B ZNF385D PLAC9 MGAT3 PGCKA1 PDE5A PIK3CD SOCS2 BEX3 MRPL52 BEND4 CPLX2 LRRC8D PACSIN1 UBA3 HCN3 ARHGAP45 WNT6 QTGAL CD52 NCEH1 PLD5 MYORG WNT7A PLBD1 AMN RGS9BP NCOA3 SNRNP200 EHD4 TTYH2 PIP4K2B SLIT3 RHBDF2 GAPDHS SLC1A1 NTSR1 HAPLN3 TMEM218 DAPL1 COX6B2 RTF1 COL18A1 MMP14 CCDC85A ACLY SERPINB1 TBL2 ERBB3 FBXO47 CHSY1 ASTN1 MKNK1 FADS3 WASHC5 IKZF4 RAB3A IVD KRT7 OAZ1 PRDM15 RAPGEF1 CACNA2D3 DIAPH1 HNRNPL OSBPL9 COLEC12 TFCP2L1 TACSTD2 MAPK8IP1 KIF13B ULK2 PTK2 NEURL1B HES3 S100A14 PPP1R9A ANO1 SH3BP5 NOSIP NTN1 ARID5A SAP30 XIAP ZBTB33 NRG1 HIP1 TSTD1 WDR35 MEI1 EDDM3B ATP6V1A ARSA SMPD3 GADD45G NADSYN1 SIAH2 FASN CRYBG2 JPH4 SNAP91 KCNJ2 SUCO FGF4 YPEL4 ARL4A ISOC1 SUN3 LANCL3 PGC TMEM51 PNKD TMEM254 ATF2 SENP2 ITGA5 TFAP2A H3-3A CNDP2 RPUSD1 SMIM11 FHL3 MYO1A FIGNL2 FNIP2 DBX2 GRTP1 KCNIP3 FAT2 PRDM14 CHGA PCK2 ZFP91 DOCK1 RBM47 FLNB TMC5 EGLN3 STAU2 AHCYL2 SIK2 ATP5MC1

Column: mmc5.xlsx-Cluster_TE-Gene
Genes (787): TTLL13 KIF13B PTPRF PLA2G15 CALHM5 MOSPD1 AAK1 PRKN PTER CDYL2 TMEM86A UNC13D TNIK PIM3 ITPKA ERBB3 ESYT2 NLRX1 COL22A1 SLC27A4 MFAP5 COX7A2 ZDHHC18 MYOM1 KBTBD6 ELAPOR1 ADAP1 PRDX5 ACSL6 SPART PAK6 GM2A AMMECR1 ADIPOR1 TDRD1 GALNT10 RBP2 KRT8 GNG12 DRD2 PSMB9 STXBP5L CIB2 NICOL1 GRHL1 RAB38 GDPD2 MCAM POU2F3 PLCB3 MYBPC2 WNT5B RAB11FIP4 ART4 PTGES SCNN1A NLRC5 RGN ENPP3 JAML DAGLA SLC2A13 SLC31A2 DAB2IP STK10 C5AR2 SRARP NR1H4 SLC7A4 VEGFA ASPNAT SH3TC1 ASS1 CDC42EP1 SRGAP1 ASCL2 DNAH12 GNB4 MYZAP NEU1 KDM4C TMEM254 PHKG1 RMC1 CPNE8 MGLL QDPR MTMR8 FAM13C KIAA0930 UNC93A PYGM IL17B PKP3 NR3C2 GIPC2 SLCO2B1 TMEM109 INPP5A SCARB2 PDGFA SLC30A2 RALGDS DPP4 NALCN KCNK13 BTBD2 MCF2L2 SGPP1 DGKZ MFSD12 CEMIP ABCD1 PYGB PLS1 SLC28A3 EPOR MIOX FDXR SLC17A5 CCL17 TMPRSS2 CCDC68 ECI2 LRRC72 SLC52A3 STEAP4 ELF3 EEF2K PRSS8 KCNJ2 DEFB1 RASGRF1 FBXW4 NIPAL2 ITPRID2 GATA2 AGTPBP1 HEXB ANKRD33B NAALADL2 CCDC60 KLC4 GLIS2 ASAP2 SFRP1 SLCO2A1 RIMS2 FCRLB MTSS1 BHLHE40 TMEM51 ABHD6 SLC26A4 HPCAL1 SLC37A1 AMPD3 MAPK8IP1 SLC35E4 CDX2 PTGS2 TMCC3 GLDN LIPH BTBD3 PLCD3 PTPRK MYMK RAB7B TSHZ1 SEPTIN8 NDST4 SLC8B1 WDR72 PNLDC1 ARRDC1 OSBPL11 ZBTB7A KRT19 UQCR11 EFS PAK3 DOCK8 SHROOM2 USP43 DAG1 SHCBP1L C14orf132 LPCAT4 MKNK1 COQ9 CSTB RNF43 ATP6V1G3 DOCK3 CTSZ RAB25 STX8 ITPR3 SOD1 MISP POU2F2 DNASE1 CLCN7 EI24 FSHB B3GNT8 STK33 SYNGR1 CFAP54 SAMD12 TRAF3 NT5DC1 MAST4 BCAM PIK3C2B TCF23 ALDH4A1 SEMA4D PBX4 ARRB1 TTLL11 NR1H3 SLC25A3 TAP1 NLGN3 GRIN2D MLLT3 ATP6V1C1 F8 C2CD2 GRTP1 DTNBP1 PTGER3 SUCLA2 AMDHD2 CPT1C PLA2G10 ARID5B IVNS1ABP CNR2 WDR64 ALPK1 CERS3 FRMPD1 MSN GNA15 CRABP2 PPP1R21 SLC2A12 RASGRP1 SLC49A4 HIP1 TXNDC16 BTK TIAM1 CPT1B COTL1 RIMKLB LTBP2 SLC16A9 LRP2 ABRA RASSF4 WARS2 NGEF SNX13 KCNQ1 UQCR10 FHIT SLC38A12 UPP1 SORBS1 AICDA CFAP221 LRPAP1 AKR1B1 SLC66A3 FAM234A KMT5C ECH1 OAS2 PLXDC1 TRAPPC2L SLC15A2 WDR27 STARD3 AGFG1 RAB11FIP5 SLC10A1 NDUFB2 ABHD12B CAT CLN8 HS1BP3 CDIPT DLX5 SEMA4A SCYGR6 LMO1 PPEF2 PEBP4 PLA2G4F RGL1 MAPK9 CYB5R3 KRTAP19-6 BSPRY FSIP2 GNS CAMK1 KIAA0319 COX5B DSC2 NDUFA11 ATP5IF1 MYLK PLAC9 SCPEP1 SCG3 PLEKHA5 ACTN1 CDK5R1 ARHGAP27 B4GALT6 SWAP70 CHIC1 PHLDA3 FMN1 PPFIA3 BLNK ISCU STYK1 SLC24A4 SEMA4B IKZF4 ATP6V0A4 TMEM202 AMT PSTPIP2 UAP1L1 SSH2 IL10 TUBD1 CAMK2N1 LRRTM3 ESRRG HEBP1 UBASH3B ZDHHC1 SLC47A1 PPIP5K1 TPPP2 FYB1 SLC36A1 GRIK3 RNASE1 ADAMTSL5 PDXK BAHD1 SNX24 ALDH1L2 PIP5K1B SLC35H1 PCSK2 SLC25A43 TMT1A CDS1 ABCA1 THRB STARD10 INPP5D VIPR2 CERS6 STAR WNT7A PDGFC ASGR1 ATP6V1H TMEM218 BAALC RAB39A SLC36A3 CYP2S1 RHOV MGST1 CRPPA CENPH SLC28A1 SNX10 CCDC57 CLN3 PRR35 NPAS2 KIAA1217 TFAP2A CNDP1 UVRAG PSAP DAB2 RDH16 IGF1R CORO6 AQP11 ZFYVE19 WDR88 ADGRL2 WFDC1 C6orf132 DLX2 FRRS1 AS3MT NDUFAB1 MCOLN2 MTUS2 HFE SP6 RNF34 SCNN1G MCOLN1 DSG3 C9 BCAT2 PODN GCNT2 GALC SFN KCNMB4 GRHL2 SVOPL IGF2R SDR9C7 ADAM8 ADAM19 FLVCR2 PTK7 VGLL3 ISOC1 METRNL ATCAY IRX3 SERPINB1 VPS13C CTSD FBXL17 TMC5 SH3BGRL3 EFHD2 TGM1 XPNPEP2 ZNF205 ENTHD1 ATP5MC1 PNP SLC39A2 ELMO2 SHISAL1 PKP2 SNX8 KRT18 CLDN8 CTSH FUCA1 BIRC3 TLE3 CRYBG2 G6PD SDC1 GAB2 SMIM3 MLLT11 KRT7 ALDH3B2 ZNF660 CTSL GAPDHS BBOX1 SLC35F6 FAM151A ZNF311 SEC14L1 NDRG2 SMPD2 CRACDL DNAJB1 CYP2F1 PHACTR1 JCHAIN MEP1B GCA NAAA CCR8 HMGN4 NDUFA6 PRELID2 HSD17B1 MDK GATA3 CTIF ABCC5 LIMA1 SMPDL3A MID2 OPHN1 HAND1 MRC1 CNNM4 GRIPAP1 NEK6 CYP11A1 TMEM150B PPT2 SVIP PLCD4 RCAN3 SLC44A2 FBXL15 FAM110B KIF19 MYO5A SPAG1 POR SNX7 CLIP1 TSTD1 LGMN MAP3K13 FAAH ATP6V0D1 FAM131C SLC37A2 EML1 PRKCA MTUS1 PPM1L TBC1D1 CLMP ANXA11 ARHGAP30 FUT2 TTI1 GNPDA1 GRK5 DIS3L TMEM45A IRAG1 GBA1 PKP1 ARPC1B NPL ASGR2 GGA1 DAPL1 SOAT1 CDH22 A4GALT SLC46A3 TSPAN1 PTGES3L ARPC5 RUFY3 ANKRD22 ADM2 CDKL1 ARHGEF37 CDH1 P2RX4 ANO9 LDB2 GPR157 VAMP8 PPP1R9A PLBD1 SH3BP5 DSP HSD11B2 DPPA5 WNT3A BLVRB TMEM268 AMN PDPN ST14 RARG SIGIRR KCNK10 CAMKK2 CAPG GALNTL5 SNX18 TFAP2C PLIN2 P2RY2 SLC8A1 DPPA2 ATP6V0B ASPG TMCC2 MPZL3 B3GALNT1 POF1B ZFP57 COLEC11 MRPL51 NHERF1 MTMR7 CSRP2 PHTF2 SCNN1B PIK3AP1 CST6 GADD45G ST6GALNAC1 FUOM CYSTM1 ARPP21 IFNG WNK2 MINDY1 TMEM79 ABCG2 HEXA TMEM205 CCDC6 ENPP5 HSDL2 TMEM238 LNPEP RAB3IL1 CLN6 ZNF239 MBP GJB3 ATP2C2 GRN SPTLC3 DSG2 GDF6 TRIM36 ESRRB RAPGEF2 MAB21L3 TRIM29 FOXRED2 MAP2K6 PNKD NPC2 FBXO47 DNMBP ATP6V1A TTC7A DLX3 TEAD3 WNT6 ACTN2 ARL8B DCLK3 PLEKHH1 SNX2 SOD2 LRRK1 CAPN6 MCRIP2 PGC CEP170B OR10V1 COL28A1 SYNPO2L OVOL2 FADS3 KREMEN1 SLCO4C1 PTPRN2 FGF18 SNX33 TFEB CA8 PLLP MYO1F SYTL3 B4GALT5 JUP MEIKIN CBL DMXL2 PTPN13 TBC1D8 C4orf33 GALNT11 METAP1D SMPD3 TBX2 CEP131 SLC2A5 SLC4A8 FDX1 CAMK2G ARL5A GPC1 FBP2 MTM1 PTK2B PTGR3 GAB1 ENPP4 SHTN1 MOGAT1 MEAK7 TMEM63A AP2A1 SLC36A2 ENDOD1 CNDP2 RCSD1 ULK4 SLC27A6 CYP17A1 ATP12A OSBP2 EREG ATP8A1 RNF135 CCDC122 TSPAN33 ARHGAP24 B3GNT3 DBI EOGT PKIA MST1R XKRX RIN3 AP2M1 CCSER1 SEMA3F PCDH1 JDP2 ARL14EPL NR6A1 LPAR3 CMTM4 CLRN2 TMEM170B CLPSL2 EPS8L1 AP2S1 SHLD2 ATP8B1 OSGIN1 CTNS GPRC5A NOSIP BEST2 FER1L5 NUP210L RBM47 CYP4B1 HSD17B6 DGKD RNASE10 TIMD4 SACK1C TRIM10 RHOBTB2 PRKCH SLC38A7 SLC12A7 ZBTB7B INAVA TDRD6 SLC9A2 ABCC2 ENTPD4 PHLDB3 ZBTB33 B3GNT5 MGST2 MKKS SERPINB5 LYRM9 TJP3 MAGI1 GRAMD1C SLC49A3 QTGAL ABHD12 ATP11A
